Paper: PMC12672828
Source: Rummagene, which extracts columns of genes from supplementary tables. Genes are given as human symbols even where the study used another organism, and not in the table's order.

Column: 277_2025_6699_MOESM1_ESM.docx-0-Supplementary_Table_S1
Genes (7): CD19 CD33 CD14 PTPRC CD34 KIT THY1
